Gene lists read by software from the paper's tables and supplementary files (Rummagene). Names were converted to human gene symbols, whatever the organism studied; row order is not kept.

Genes (14): BCL2, DPRX, DUXA, POU5F1, BAX, SP1, ARGFX, NFYA, MYC, EP300, NANOG, GAPDH, TERT, GSC
Column: fcell-13-1628953.nxml-TABLE_1-Genes

Paper: PMC12289656
